Gene lists read by software from the paper's tables and supplementary files (Rummagene). Names were converted to human gene symbols, whatever the organism studied; row order is not kept.

Genes (19): ACAD10 ADIPOQ FOXO1 G6PC2 GCK GCKR HNF1B HTR2C IGF2BP2 INSR MTHFR MTNR1B NOS1AP PCK1 PPARGC1A PTEN PTPN1 SLC2A1 TCF7L2
Column: 12263_2021_684_MOESM1_ESM.xlsx-Supplementary_Table_2-Unnamed_2
Caption: according to food frequency questionnaire (FFQ) by trained dietary interviewers at baseline visit, including **1**  Additional file 1: Supplementary Table 1. The content of individual BCAA and protein in different food. Supplementary Table 2. Characteristics of genetic variants associated with type 2 diabetes. Supplementary Table 3. Tertiles of GRS and dietary BCAAs in relation to T2D risk and fasting glucose. Supplementary Table 4. The association of GRS in tertiles and in continuous with fasting glucose according to BCAAs intakes in thirds. Supplementary Table 5. The association of dietary BCAAs in tertiles and in continuous with fasting glucose according to GRS in thirds. Supplementary Table 6. The interaction between dietary BCAAs and GRS on circulating BCAAs level. Supplementary Table 7. The odds ratio of T2D according to categories of circulating BCAAs and dietary BCAAs in thirds. Supplementary Table 8. Interaction between dietary BCAAs expressed in three other ways and GRS on T2D risk

Paper: PMC7934387
